Paper: PMC4581585
Gene lists read by software from the paper's tables and supplementary files (Rummagene). Names were converted to human gene symbols, whatever the organism studied; row order is not kept.

Column: v1.xml-Table_2-Transcription_factor
Genes (11): ARNT, ATF6, EGR3, MAZ, MECOM, ONECUT1, PAX2, PAX4, SREBF1, STAT3, TCF3
